Source: Rummagene, which extracts columns of genes from supplementary tables. Genes are given as human symbols even where the study used another organism, and not in the table's order.

Genes (12): ADAM12 CCL2 CCL5 CD163 IGFBP1 IL6 KDR MIF MMP1 PIGF PTX3 TFPI
Column: v319.xml-Table_2-Unnamed_0

Paper: PMC10395052
